Paper: PMC9061815
Gene lists read by software from the paper's tables and supplementary files (Rummagene). Names were converted to human gene symbols, whatever the organism studied; row order is not kept.

Column: 41422_2022_Article_635.pdf-3-CENPF
Genes (25): ASCL1, ASPM, CXCR4, GINS2, GRIA2, HES6, ISLR2, LHX6, LHX8, MDK, MEIS2, MKI67, NES, NR2F1, NR2F2, PBX1, PLS3, RGS16, RTN1, SFRP1, SOX6, TOX3, UBE2C, ZEB2, ZFHX4

Column: 41422_2022_635_MOESM8_ESM.pdf-0-HES4
Caption: the four major cell types based on the human scRNA-seq data (Supplementary information, Table. **S2**)  Table S2
Genes (53): AK4, ANP32E, ASPM, ATRAID, BUB1, CCN1, CDC20, CDCA8, CDKN2C, CENPA, CENPF, CKAP2L, CKS1B, CLSPN, DBI, DEPDC1, DTL, ENO1, FDPS, GNG5, HES5, HMGN2, IFT25, ILDR2, ITGB3BP, KIF14, KIF2C, MAGOH, MCM6, NASP, NCAPH, NEK2, NES, NFIA, NOTCH2, NUCKS1, NUF2, PDPN, PHGDH, PLPP3, PRDX6, PSRC1, RAB13, RCC1, RHOC, RPS7, RRM2, SEPTIN10, SLC16A1, SNRPG, UBE2T, USP1, ZFP36L2

Column: 41422_2022_635_MOESM8_ESM.pdf-1-GCA
Caption: the four major cell types based on the human scRNA-seq data (Supplementary information, Table. **S2**)  Table S2
Genes (56): ADAMTS6, ANXA5, BARD1, BDH2, CCNA2, CDCA7, CENPE, CENPK, CENPU, CIP2A, CMSS1, CNBP, DEPDC1B, DTYMK, ECT2, FAM107A, GULP1, H2AZ1, HADH, HAT1, HES1, HES6, HJURP, HMGB2, HSPD1, HSPE1, KIF15, MAD2L1, MCM2, MND1, MYO10, NCAPG, NFE2L2, PAICS, PDLIM3, PDLIM5, POC1A, RAI14, RFC1, RFC4, RHOA, SEPTIN11, SFRP2, SGO1, SGO2, SLC1A3, SMC4, SOX2, SPC25, STK39, TACC3, TFDP2, TMA16, TRIM59, VEPH1, WWTR1

Column: 41422_2022_635_MOESM8_ESM.pdf-2-CCNB1
Caption: the four major cell types based on the human scRNA-seq data (Supplementary information, Table. **S2**)  Table S2
Genes (57): ADGRV1, AHI1, CDC25C, CDCA7L, CENPH, CENPQ, CENPW, CLIC1, CREB5, CXXC5, DEK, DHFR, DNPH1, E2F3, FABP7, FBXO5, G3BP1, GGCT, GLO1, GMNN, H1-1, H1-2, H1-3, H1-4, H1-5, H2AC11, H2AC12, H2AC13, H2AC14, H2AC16, H3C2, H3C3, H3C4, H3C7, H3C8, H4C3, HMGN3, HMMR, HNRNPA2B1, IQGAP2, KIF20A, KIFC1, LIX1, LMNB1, MACROH2A1, MCM3, MMS22L, MXD3, NPM1, NR2E1, NUDCD2, PTTG1, RPA3, SPARC, SRSF3, TTK, UQCC2

Column: 41422_2022_635_MOESM8_ESM.pdf-3-ANLN
Caption: the four major cell types based on the human scRNA-seq data (Supplementary information, Table. **S2**)  Table S2
Genes (55): AASS, AIF1L, ANP32B, ATAD2, CALD1, CCNE2, CDCA2, CDK1, CDK6, CKS2, CLU, CNTLN, CRB2, CTNNAL1, DBF4, DSCC1, DYNC2I2, EEF1D, ESCO2, FGFR1, GINS4, GLI3, H2AZ2, HSPB1, LAPTM4B, LHX2, LRRC17, MCM10, MCM4, MCM7, MELK, MTAP, NOTCH1, PBK, PHF19, PON2, PPIA, PSAT1, PTPRZ1, RARRES2, RHEB, RPL8, RPS6, SEM1, SFRP1, SLC25A37, SMC2, SMIM30, SRI, TPM2, TRIP6, TUBB4B, VIM, XRCC2, ZWINT

Column: 41422_2022_635_MOESM8_ESM.pdf-4-RTKN2
Caption: the four major cell types based on the human scRNA-seq data (Supplementary information, Table. **S2**)  Table S2
Genes (57): APOLD1, BANF1, BUB3, CCDC34, CCND1, CCND2, CDCA3, CDCA5, CDK2, CDK4, CEP55, CHEK1, CSRP2, DERA, DNAJC9, FAM111A, FAM111B, FEN1, FGFBP3, FOXM1, GAPDH, GSTP1, H2AX, HELLS, HMGA2, KIF11, KIF18A, KIF20B, LDHA, LDHB, MDK, MGST1, MKI67, NAP1L1, NCAPD2, NEDD1, PARPBP, PCBD1, PDLIM1, POLD3, RACGAP1, RAD51AP1, RCN1, RNASEH2C, RPL41, RRM1, SCAF11, SPA17, TCF7L2, TMEM106C, TMPO, TPI1, TROAP, TUBA1B, WEE1, YAP1, YBX3

Column: 41422_2022_635_MOESM8_ESM.pdf-5-HSP90B1
Caption: the four major cell types based on the human scRNA-seq data (Supplementary information, Table. **S2**)  Table S2
Genes (56): ANXA2, ARHGAP11A, B2M, BRCA2, BUB1B, CCNB1IP1, CCNB2, CDCA4, CDK2AP1, CDKN3, CEP152, CKAP2, CKB, DIAPH3, DLGAP5, DUT, ECI1, EMP2, ERH, EXOSC8, FANCI, HMGB1, KIF22, KIF23, KNL1, KNSTRN, LITAF, LRR1, METRN, MFGE8, MIS18BP1, MNS1, NME4, NUSAP1, OIP5, PCLAF, PKM, PKMYT1, PLK1, PRC1, PXMP2, RAN, RFC3, RMI2, RPLP0, RPLP1, RPS2, RPS27L, SERF2, SIVA1, SKA3, TJP1, TMX1, UACA, WDR76, ZFP36L1

Column: 41422_2022_635_MOESM8_ESM.pdf-6-ORC6
Caption: the four major cell types based on the human scRNA-seq data (Supplementary information, Table. **S2**)  Table S2
Genes (55): ACAA2, AHCY, ASF1B, ATAD5, AURKB, BIRC5, BRCA1, BSG, CDC25B, CDT1, CENPN, CHAF1A, CKLF, DCXR, DDX39A, DSN1, GCSH, GINS2, IMPA2, LSM4, MGME1, MT2A, MT3, MYBL2, NAA38, NDC80, NME2, NOTCH3, PCNA, PFN1, PIMREG, PRR11, PTBP1, RBBP8, RNASEH2A, RPS15, SALL3, SNRPB, SNRPD1, SOX9, SPAG5, SPC24, SRSF2, TGIF1, TK1, TMEM98, TOP2A, TOX3, TP53I13, TPX2, TTYH1, TUBB6, TYMS, UBE2C, UHRF1

Column: 41422_2022_635_MOESM8_ESM.pdf-7-AURKA
Caption: the four major cell types based on the human scRNA-seq data (Supplementary information, Table. **S2**)  Table S2
Genes (55): ANP32A, ARL6IP6, ATP1A2, BTG3, C21orf58, CD99, CDC45, CENPM, COMMD4, CRYGD, E2F1, EEF1B2, FBLN1, FZD2, FZD8, GPM6B, GTSE1, H2BC3, H2BC9, HDGF, HMGN5, HNRNPA3, ITGB8, JAM2, JPT2, KIF4A, LSM5, MCM5, MIS18A, MZT1, NUP37, OLIG1, OLIG2, PA2G4, PDIA6, PLIN3, PMAIP1, PRDX4, PSMG1, PTMA, RANBP1, RBBP7, RNASEH2B, RORB, RPL12, RPL22L1, S100A6, SALL1, SH3BGRL, STAG2, TAGLN2, TMBIM6, TMEM97, TOMM5, TXNDC12

Column: 41422_2022_635_MOESM8_ESM.pdf-8-ASCL1
Caption: the four major cell types based on the human scRNA-seq data (Supplementary information, Table. **S2**)  Table S2
Genes (56): ANAPC11, BBX, CD63, CD82, CENPL, CMTM6, CNN3, DCTPP1, DPM3, DRC8, ENY2, EZR, FABP5, FGFR3, GPSM2, GSTO1, GSX2, H2AC4, HNRNPD, HNRNPF, INTU, LIG1, LIMS1, LMNB2, LMO1, MFAP2, MID1, MRPL11, MRPL51, MZT2B, NDE1, NENF, OSTC, PEA15, PEX2, PLIN2, PSME1, PTGES3, RAD21, RBMX, RFC5, RPA2, RPL23A, SACK1D, SAE1, SEMA5A, SNRPD3, SPTSSA, SRSF7, SSB, TCIM, TEAD2, TGIF2, TMEM14C, TSPAN6, ZEB1

Column: 41422_2022_635_MOESM8_ESM.pdf-9-MPP5
Caption: the four major cell types based on the human scRNA-seq data (Supplementary information, Table. **S2**)  Table S2
Genes (56): ALYREF, ATP1B3, CALU, CDO1, CEP135, CHRAC1, CLNS1A, CMBL, CMC2, CNTRL, DARS1, DNAJC1, EZH2, GGH, H2AC20, H4C8, IKBIP, JADE1, KPNA2, LBR, LSM2, MAGOHB, NAA50, NME1, NMU, NSMCE4A, NT5C, OTX2, PARP1, PNRC2, POLD2, POLR3K, PPIF, QKI, RAB31, RFC2, RIDA, RPA1, RPL35, SCD, SCRG1, SINHCAF, SMS, SNRPA, SNRPA1, SNX5, SPART, TEX30, TMEM170A, TRMT112, TUBA1C, UCP2, UQCC3, WDHD1, YEATS4, ZNF511

Column: 41422_2022_635_MOESM8_ESM.pdf-10-TIPIN
Caption: the four major cell types based on the human scRNA-seq data (Supplementary information, Table. **S2**)  Table S2
Genes (57): AAMDC, ADK, AK2, ALDH9A1, ASRGL1, CCDC167, CCNA1, CCT5, CENPC, CHCHD3, COL11A1, COPRS, DESI2, DNMT1, ELP5, FAM161A, FANCL, FAT1, GKAP1, GMPS, GPC4, GPX7, H4C4, HIRIP3, HNRNPAB, HNRNPC, HSDL2, IFT57, KPNB1, LARP7, LIMCH1, LRRCC1, MAT2B, MRPL17, MRPL57, MTHFD1, NCAPD3, NDUFA6, NOP56, NUDT5, OSBPL1A, PALLD, PDIA3, PPAT, PSIP1, PSMB2, RDX, RPN2, SERBP1, SHMT2, SKP2, SMC1A, SRSF1, SRSF10, STOML2, TECR, TMEM107

Column: 41422_2022_635_MOESM8_ESM.pdf-11-HLA-A
Caption: the four major cell types based on the human scRNA-seq data (Supplementary information, Table. **S2**)  Table S2
Genes (54): ADD3, AKAP12, AKR7A2, ARHGAP5, BAZ1A, BCAN, CD151, CDK5RAP2, CLGN, CNIH4, COA4, DOK5, EMC9, FBL, GAR1, GNG10, GNL3, GPC3, H2AJ, HAUS1, HMG20B, HMGB3, HNRNPM, IDH2, ING5, IPO5, ITGB1, LSM3, LSM6, MMAB, MPST, MSI2, NAE1, NELFE, NIPSNAP2, NUCLEOLIN, NUDC, NUDT1, PGAM1, POLR1H, PRKDC, PTPMT1, REST, RUVBL1, SEC11A, SEPHS1, SEPTIN2, SNRNP25, SNRPC, SNRPF, SOX1, SPDL1, XPO1, ZCCHC9

Column: 41422_2022_635_MOESM8_ESM.pdf-12-SDHAF3
Caption: the four major cell types based on the human scRNA-seq data (Supplementary information, Table. **S2**)  Table S2
Genes (56): ACADM, ACAT2, ALKBH2, APBB2, ASPH, BRIX1, CARHSP1, CDC42EP4, CNTFR, DDAH1, DKC1, EEF1E1, EIF2AK2, FDX1, FERMT2, GLCCI1, HADHB, HAUS6, HIBCH, HINT2, HMGA1, HMGN1, IFT74, IGF2BP1, MANF, MPDZ, MRPL12, MSH6, MYL12A, NDUFAF3, NIFK, NRARP, NT5DC2, PIM1, PLAGL1, PMF1, POLR2L, PPIH, PPIL1, PSME2, PTN, RAD51C, RFXANK, RGS16, RPL39L, RUVBL2, SCCPDH, SDHD, SMAD5, SSRP1, SUZ12, TCF3, TMEM158, TMEM237, UNG, VRK1

Column: 41422_2022_635_MOESM8_ESM.pdf-13-PSMC3
Caption: the four major cell types based on the human scRNA-seq data (Supplementary information, Table. **S2**)  Table S2
Genes (55): ABCD3, ACTL6A, ACYP1, ARL4A, BRD7, CHIC2, COA1, CYC1, DHX40, DNAJC19, EIF4A3, FADS1, FUS, H2BC18, HNRNPR, HNRNPU, HNRNPUL1, IMMP1L, IMPDH2, ISYNA1, JAM3, KMT5A, MACIR, MICOS10, MLEC, MOB1A, MOB3B, NAXE, NDUFC1, NSD2, POLR2G, POLR2J, PPP1CA, PRDX3, PRIM1, PRXL2A, PSD3, PUF60, RAD23A, RANGRF, RCC2, RPS3, RPS9, SCP2, SLC25A5, SMC5, SNX17, SNX3, SPAG16, TIMM10, TLE3, TOPBP1, TSEN15, TSPAN3, ZCRB1

Column: 41422_2022_635_MOESM8_ESM.pdf-14-MRPL23
Caption: the four major cell types based on the human scRNA-seq data (Supplementary information, Table. **S2**)  Table S2
Genes (57): ACP1, ADH5, AK6, ARL2, BCCIP, CASP8AP2, COX17, DCP2, DECR1, EFNB1, ERCC1, ETFA, FMC1, H2AC15, HACD3, HILPDA, HMGCS1, ILF2, IPO7, ITGB1BP1, KNOP1, LSM8, MAZ, MBIP, METTL5, MRPL13, MRPL40, MSI1, NDUFAF8, NDUFS6, NSRP1, NUTF2, PDIA4, PNKD, PSMA4, RIF1, RNH1, RPL17, SERPINH1, SKA2, SLF1, SMC3, SMIM7, SNRNP40, SNRPD2, SNRPE, SSNA1, SUPT16H, TEAD1, TET1, TIMCC, TMEM230, TMEM256, UBE2S, UFD1, UQCRC1, ZSWIM7

Column: 41422_2022_635_MOESM8_ESM.pdf-15-KDELR2
Caption: the four major cell types based on the human scRNA-seq data (Supplementary information, Table. **S2**)  Table S2
Genes (54): APRT, ARLN, CALR, CANX, CBX5, CCNG1, CD81, CENPV, CEP70, CETN2, CHLSN, CKAP5, COMT, CSE1L, CSTB, CYB5B, ECI2, EIF1AX, ESD, GRHPR, HNRNPL, KHSRP, LRPAP1, MAPK1IP1L, MESD, MRPL14, MRPL22, MRPS26, MRTO4, MTHFD2L, NKAIN4, NOL7, NOP58, NPAS3, OARD1, ODC1, PNN, POLE4, POU3F3, PPP1CC, PPP2R3C, PRELID1, PSMB3, PSMG2, RAB5IF, RAB8A, RAD23B, RNPS1, RPL10A, RPS16, RPS20, TMSB15A, TOMM6, UBB

Column: 41422_2022_635_MOESM8_ESM.pdf-16-BORCS7
Caption: the four major cell types based on the human scRNA-seq data (Supplementary information, Table. **S2**)  Table S2
Genes (55): ABCF1, AURKAIP1, BAG1, CCAR1, CFAP20, CHD7, COX8A, CTBP2, CYCS, DAD1, DHX9, DLK1, EBNA1BP2, EIF4EBP1, EIF5A, FKBP3, FXR1, GADD45GIP1, H4C5, HMGXB4, HNRNPH3, IDI1, IGF2BP3, LYRM2, MAGI1, MAT2A, MRPL52, P4HB, PABPC1, PAX6, PCNP, PDCD5, PHB1, PKN2, PMVK, POU3F2, PPIG, PSMB1, RAP1B, RBM17, RHOBTB3, RPS17, SET, SLC25A3, SPECC1, SQLE, SRSF9, SYNE2, THYN1, TIMM13, TPR, TRIM28, XRCC6, YBX1, ZNF22

Column: 41422_2022_635_MOESM8_ESM.pdf-17-SPAG9
Caption: the four major cell types based on the human scRNA-seq data (Supplementary information, Table. **S2**)  Table S2
Genes (47): ARL6IP1, CACYBP, CCT6A, CDKN1B, CENPX, CYP51A1, DDIT4, DNAJB1, DYNLL1, EID1, EIF3M, FAM171B, G2E3, GADD45G, H1-10, H2AC8, HIGD2A, HSPA5, KTN1, LARS1, MGST3, MIF, MZT2A, NDUFB2, NHP2, NTRK2, PCBP2, PHPT1, PPA1, PRPF40A, PSMA5, PSMB6, PSMD7, ROMO1, RPS14, RPS18, SAP30, SF1, SFPQ, SOD1, SSBP1, TCEA1, TCEAL9, TMEM258, TPM1, UBXN4, ZBTB20

Column: 41422_2022_635_MOESM5_ESM.pdf-0-MKI67
Caption: a consensus set of 240,672 accessible peaks representing potential cis-regulatory elements (Supplementary information, Fig. **S5a**)  Fig. S5
Genes (10): ASCL1, CALB2, CSF1R, DLL1, HES5, ID4, LHX6, MEIS2, NR2F2, SOX2
